Source: Rummagene, which extracts columns of genes from supplementary tables. Genes are given as human symbols even where the study used another organism, and not in the table's order.

Genes (2337): EZH2 RBM39 CEBPZOS EIF4G3 DGKH NPAT RPN2 MAPDA CPEB3 CLASP1 FLVCR1 SLAIN1 CDC40 RABEP1 MDN1 CLASP2 UGP2 SKA3 PDXDC1 RSU1 PHF20L1 LSM14A BAZ2B PLA2G4A NHSL1 CHPT1 ALDH18A1 TPM3 THADA CAPZA1 ZFYVE16 UBE2K DUSP16 CCDC90B AP1G1 DNMT3B RASA1 KDM6A GABPB1 TMEM181 FNBP1 RNASEH2B ZNF800 NPEPPS NUP205 DOCK7 RPS6KA5 NETO2 SMARCA5 PDK1 BANP ANKH GPHN LYST B4GALT6 RUNX1 ZNF277 NSD2 SLC4A7 DYNC1LI1 MTO1 SSH1 GFRA1 FGD6 ZC3H18 TXNRD3 FLVCR2 RPS6KB1 APPL1 ZNF124 KDM4B RTN4 RBM5 MTMR10 SEMA3C NVL HNRNPC REPS1 CEP72 MBP CAMK2D QRICH2 PHKB TTC1 CAPNS1 FANCB PAFAH1B1 MBNL1 PTPN12 PPP4R3B MTMR3 ANKRD13C PDIA4 SETX DHX40 SLC31A1 HP1BP3 CNIH3 OCA2 MAN1B1 FAM114A2 DTWD2 ALDH7A1 CPSF6 BCAS3 SLC25A43 PSD3 SEC24B NHLRC2 UBR4 PPP6R3 PHF12 RARS2 UTP4 PDPK1 DMXL1 VCL HOMER1 FAM216A SYTL3 FBXO9 ANO10 PRELID2 CLEC16A ARFGEF2 TANC1 PDE4D FSTL5 TTC28 CDK17 C10orf90 ACTR3 PHF21A MCCC1 SETDB2 CRTC3 NDUFA10 RNF10 SLC9A1 RGPD8 FGGY COMMD1 PNPT1 SPATA6 DAGLB ANKMY1 SLC8A1 ALMS1 R3HDM1 TXNDC11 WDR59 TRAPPC11 SEC62 BLMH SDK1 TAB2 CCZ1 AKAP13 ATAD2 SMARCAL1 LRRC37B BCL7B KDM1A PHIP GSR ZNF100 TFEC HIPK3 NMRAL1 PPID DLG1 ITGAL EIF3H UBLCP1 ASPH WASHC4 ATP5PD VPS35 ZGRF1 MPHOSPH9 MYH10 ATP6V1C1 ARID1A TIPIN FOXK2 FBXW4 EEFSEC CDC42 MGA FAM13B OGDH SEC63 GLS ETNK1 THBS1 GUSB ATF6 PPIL4 HAVCR2 SIN3A SLF1 STX5 TRIM33 SYNE1 BMPR2 ACBD6 SEPSECS VTI1A KLHL5 CNOT10 PLEKHM3 NKAP ATL2 RFC1 SUPT5H HINFP MRPL39 MTNAP1 G3BP1 PATL1 RAB27A BRWD1 KPNA5 TET1 RELB DDX3Y TTBK2 EYA1 GOLGA1 RAB10 RBL2 TTLL1 DCLK1 RIC8B CDC42BPA ZC3H6 DNAJC13 TRIM37 FKBP5 MLH3 DIP2C CREB3L2 FBXL20 UTRN RPAP2 EIF3E NIPSNAP3A ATXN2 TUBGCP5 EEA1 PIR SMCHD1 LARP4 RUFY1 RAPGEF2 FBXW8 FBXW7 FAF1 DBP BDP1 USP48 ELP2 ERLIN2 GGA3 DIAPH1 PHF2 USP6NL HYCC1 RGS10 PRKAR1B TENT2 STK3 PDE3B DMC1 WASHC2C CAP2 RALBP1 KIF3A PPFIA1 MTMR12 ANXA5 DNAI4 RIT1 DDI2 MAP2K1 PSEN1 COL5A1 DNMT1 SGK3 AFF4 ATAD2B ARHGAP5 RABGAP1 MINDY3 REL TUT4 SAP130 STAT2 TCEA1 SEC23A ANKRD36C ARIH1 PLCE1 COG3 PRDM2 DDX60L CDC123 CCDC134 HECW2 SHQ1 AKAP9 SLC60A2 CEP128 ELF1 CPQ LSM8 KIAA1549L EZH1 MED4 ZMYND11 NUBPL HEXB AKAP7 ZMPSTE24 PLCB4 EVC2 VPS37A FAM168B PFKP RAB21 EFCAB13 CKAP5 PLA2G7 BBX ST3GAL6 ZNF562 MTCH2 HECTD1 KIF5B MKS1 RHBDD1 BIRC6 SPATA7 MIGA1 CACNA2D1 VMP1 SLC25A24 SLC19A2 ASXL1 GTF2F2 PHF20 TUSC3 RAD51B HNRNPM MIB1 AAGAB GOSR1 UBAC2 ABCB4 SNX6 ASAP2 TRAF3 CSRNP2 GAPVD1 SLC25A13 PIGP CRLF3 TTC33 DPM1 HMBOX1 PCNT ICE2 IREB2 AHI1 VRK1 GARNL3 AEBP2 UXS1 PAX3 GOLPH3L KIF15 DHDDS RERE PRUNE1 ECE1 ZC3H7A UVRAG DDX46 COL6A3 NDUFAF7 VPS37C TSEN2 CCDC18 VAPB TAOK1 ETV1 LMBRD1 IFT46 MAP7D3 MYSM1 DYNC2H1 MBOAT2 RBM6 SMURF2 PRUNE2 MCM6 FBXO7 ADPGK SNX11 HABP4 UBXN7 TMEM59 ZCCHC7 PAK1IP1 EXTL3 BACE2 TMEM117 FTO TLE1 SCAF11 LYRM7 GINS1 RAB1A OXCT1 NOX4 RILPL1 KATNAL1 BACH1 RAB23 ASH2L BNC2 NCOR2 PCNX1 NARS2 PCNP UBE2Q2 PHF7 KDM1B UBE3A ANKAR EIF3I TTC3 MAP4 BCKDHB PATJ CSF2RA AFAP1 NEIL3 PRRC2B ST7L GOLM2 FLACC1 APBB1IP GOLPH3 WDR11 TRAPPC6B EPB41 TOM1L1 OTULIN MTREX UGCG USP9Y ADGRB3 SPAG16 NSMAF SIRT5 UBAP2 RECK CABLES1 GPATCH2L RANBP3 MAST3 ILF2 NOP14 STK39 HMG20A PIGN RRP36 SLX4IP ARHGAP29 PDCD11 HCLS1 TMTC3 SLF2 MTMR14 USO1 TYR UMPS SERP1 HPRT1 SCAF4 IFT81 ZNF778 MAPKAPK5 AXL EXOC6 SCFD1 TIMMDC1 PSMD14 NSD1 CRPPA ERMARD CA8 HSD17B4 COL4A1 EMB EIF3A MPP1 SKAP2 SNX27 ROCK1 TRPM7 NUDT9 ARNT GLCCI1 GLI3 ACACA FXR1 GSAP FCHSD2 BTBD10 FANCA RMC1 ZNF91 L3MBTL4 FBN1 IFT74 CCDC88C ST3GAL5 SELENOI KMT2A ANP32E ZNF236 CCDC9 SPI1 PIK3C3 FOXP1 MRPL3 LPAR1 CREBL2 MANBA TMTC2 ITPA FHDC1 MBD2 MVB12B ITSN1 USP53 ASAP1 GSE1 KAT6A ZBTB44 GDAP2 UQCRC2 BROX MMD SSH2 DOCK1 SUN1 STIL DNAJB6 VPS35L RGCC AGBL3 AP4E1 FARP2 CNOT6 CARHSP1 ETFA AATF USP8 PEX1 PUM2 REV3L PALLD DIP2B USP33 SFXN4 INTS2 SMARCA2 SLC25A32 EXT2 VPS13B MOB1A NFIB MAP2K5 ABCA6 NF1 ZNF827 FKBP9 EWSR1 AKT2 LCORL PPP5C DRAM1 TIPARP MED23 HMGCR BRF1 TRIM24 LIG1 UBE2J1 NEK4 CSTF3 UBA2 ANO5 ORC5 IL6R TM9SF2 FHIP2A SATB2 MRS2 TEAD1 KATNAL2 MCM3AP TMOD3 ITPRID2 CPLANE1 AFF1 NFATC2 PPWD1 G3BP2 SSBP2 OGG1 PLXNC1 TARS3 EIF4E3 FBRS NAP1L4 CBFA2T2 ZNF736 NOL10 IRAK3 APC RAB11FIP1 DERL1 RBM25 ELP3 WDR1 MITD1 SKIL UBE2D2 PCNX4 NCKAP1 SLC1A4 SNRNP70 FCHO2 METTL3 ADAM17 CTNNA1 CHST15 NUP54 DPEP2 DYNC2LI1 CEP350 ARMH3 TTC8 ORC4 ZNF532 PIK3CB MTCL1 MFSD8 TRIP12 CNOT9 CCDC91 TMEM116 GSK3B CEP85L MACF1 ZNF160 JMJD1C FNDC3A FN1 SLC45A4 DCBLD2 CRKL PKD2 ABCC1 GLG1 SFPQ PIKFYVE NUCKS1 ARNT2 LAPTM4B EIF3J DENND5A AMBRA1 MAPK9 PARP14 ADAM32 TOX RHOBTB3 KANSL1L LRRK1 CUL3 RSF1 USP1 PDCD6IP ZNF644 PDE8A HPS5 USP16 QDPR TMEM135 MCCC2 KIF16B PTPN22 NPHP1 NECTIN3 KIF2A GUCY1A2 BARD1 ADGRE2 OPA1 TPST1 RCL1 ATF2 BUD23 ITPKC NEMF SCARF1 PPP6R2 ZNF44 MAMLD1 PAPOLG ZUP1 H2AZ2 ATP6V0A1 CTH PHEX WWC3 USP42 GUCY1B1 QKI COL6A2 TRPC1 NTRK2 ZC3H7B HAUS6 CNIH4 MTA3 MARK3 PACS1 KANSL1 PKN2 RNF13 CTPS1 ZNF81 CD2AP RBM33 MAP4K5 PUM3 TGS1 GPD2 FARSA PI4KB GPATCH1 CLNS1A GFPT1 TPP2 PTPN11 STK10 LCMT1 TGFBR3 AZIN1 WDR20 TBC1D23 TNPO2 HMGCL USP13 TRIP11 TBCK FKBP3 COP1 PCMTD1 PAIP2 GRK3 CCDC102B MEF2D UBR2 WARS1 MSH3 SECISBP2 ZNF652 PTPN14 FBXL17 WDR7 NR3C1 AP3B1 PLEKHA5 ZC3H14 KCMF1 IFTAP B3GALNT2 CBLB PTPN4 RC3H2 WSB1 HDAC9 CRBN THAP4 HEATR5B SFT2D2 CENPK PHKG1 HIBADH RNF214 CHCHD3 ACER3 CHEK2 WDR75 RPS6KC1 RASA3 UBA52 MPDZ SORBS1 ZC3HC1 ADNP CDS2 NCOA2 CLTA CHD9 NEK1 PAPSS1 RGPD6 OPHN1 SCP2 MYOF TMOD2 ZNF257 PHF14 KNTC1 XRCC5 MRE11 TTLL7 SRP68 RNF216 CANX EIF5B NUB1 SMARCD1 VPS8 KTN1 RLF CUX1 AMOTL1 SPG21 NRDC TRUB1 IPO8 SPIDR TTC13 KIF1B BCLAF3 NADK TTC39C NDUFS4 TPX2 WWOX ASAH1 PAFAH1B2 TPM4 NEDD9 PRPSAP2 RAD23B ZDHHC7 MYO9A SENP5 PRKCSH CARM1 MNT NFAT5 NUSAP1 OXSR1 IBTK ENPP1 UBE4B DAP3 SLC30A7 ADAM10 MYO5A FMNL2 PANK2 AQR ATP9B AARS1 ZNF66 B4GALT5 DDHD1 PIK3CA RREB1 HSPA9 DHPS NAXD INTS6L TRMU CHD7 CACUL1 IKZF1 TMEM87B HERC2 CORO1C CDR2 FARS2 EED TRMT2B PARD3 ATF1 ZRANB3 ZNF638 TRMT10B P4HB USP10 PTPRM SEC11A BZW2 ZNG1B HBS1L RTN4IP1 NFYB AASS TMEM65 SMYD3 ANKRD17 RNF149 NPM1 SLC38A9 PREX2 NAPB TEX2 CCNC ATP2B4 CREBBP STXBP5 OARD1 SLTM NFX1 GON4L TOP3A DNAAF11 ACTR6 CIRBP NADK2 SEC23IP PUS7 ANO4 SOX13 CERS6 ZNF426 ISOC1 ADAP2 TAF2 NDUFS1 PAK1 ATP23 UBP1 DDX21 VAMP3 CCDC50 SCLT1 EXOSC1 VPS13A KCTD3 ANKRD26 B3GLCT RPRD1A DTNBP1 MPND OXNAD1 CEP192 CCNB1 TRAPPC9 SDF4 IKBKB SPIRE1 STXBP3 PGD PSMA7 PRKDC NUP88 MTHFD2L CAP1 APPBP2 VAPA RAI1 VAV3 UBE2G1 PARD3B ATE1 MIPOL1 NCAPG IL4R PDSS1 DEPDC1B GPC6 PTPA ZNF207 HERC4 NUP133 CAMKMT DCLRE1C PPARA SLC20A1 UBXN4 NUP107 WDR41 MAGOH DHRSX MAML3 ITSN2 ARL13B NAA25 LMBR1 DOCK8 ARID4A ZZEF1 EXOC5 CDH19 REXO4 POLR2A CIZ1 NPHP4 STK40 SETBP1 SP140L HACE1 GCN1 FAM193A ATXN3 DDX6 MCUB REV1 CDC73 DDX60 TSPAN15 ELK4 TTLL5 ACSL3 TGFBR2 MBTPS2 NEK7 MTRF1 MYO10 TDG OGFOD1 DCAF7 CDC14B SAMD4A NUP35 KDM8 TRNT1 ERBIN SRSF4 CHD6 SMO SUZ12 ANKRD28 ZNF730 MAPK1 LIMS1 RAB7A SSR1 CDK14 AKT3 TOP1 VDAC2 CDC42BPB LRCH3 NUP153 ANP32B STAG1 LCK CCZ1B NUP155 MAN2A1 MAP4K4 NSUN6 DOP1B LDAH CSF2RB AP3D1 BRAP ARHGAP17 FANCI MAPK8 EHMT1 ZMYM2 ITGB3BP ERC1 STAM PREX1 ACTR10 BCAT1 ARHGEF12 WASHC3 RALGPS1 RAB3GAP1 YME1L1 CNOT4 BPTF TERF2 DENND1B PSMC2 MAPKAP1 GNB4 PPIA QSER1 BRWD3 SPTLC2 UQCC1 NIPBL TACO1 TOPBP1 GPHRB SLC38A10 RARS1 TAMM41 SLC12A2 CCDC66 CTNNBL1 MED29 MASTL GYS1 ATP2A2 GALNT2 AK9 ROCK2 DROSHA ING5 IFT122 WIPI2 NEK9 ANKS6 ERCC4 SLC25A16 ODR4 PTGES3 GPBP1 YY1AP1 ASCC2 ZFAT ABCA1 LIFR GALK2 SMARCB1 EYA3 NUDC ACADM DPYD PGAP3 PRR5L COL11A1 TGFB1 PSMA4 RBM26 LEF1 PRDM5 GATAD2A ARHGAP32 LEPROTL1 NLK PAN3 IQCK ATXN10 SETD5 PTTG1IP TAX1BP1 ANKRD36 KIF2C OGA COPZ2 POLA1 DDB1 DTNB TNFRSF19 CBFB SLC38A6 AUTS2 RB1 NEDD4 MND1 TBCD SESTD1 FAM135A ZCCHC4 RASSF8 ZFAND6 PRKACB FRMD4A RIOK1 SLC12A6 USP30 GAK PITRM1 UBN2 KRABD5 GLIS2 PLOD2 RFX7 ZSWIM6 N4BP2L2 DNM2 NPAS3 SCMH1 SPICE1 RMDN2 PTPN13 GOLIM4 KLHDC4 NR1D2 VIRMA DENND5B CBR4 C2CD3 RALGAPB BFAR CCDC7 CBL DCAF17 PIGK MAP4K3 YWHAE ATF6B SOX6 VPS36 CDKAL1 ATP2C1 MGAT5 NBAS RASGRP1 ADD3 SNX7 AXIN1 KPNB1 PCCB SETD3 KRIT1 IL27RA ARAP2 CEP57 ATP6V1E1 ZFYVE27 CUL5 SLC30A6 LATS1 IQCB1 PPA2 SUCO HROB PDCD4 PTGR1 SCAPER BBOF1 PDXK DNAJC2 GLB1 ZNF362 PPM1B SNX1 EMILIN2 ZC3H4 CASK DYRK1A WDR62 ATP6V0A2 GNAQ MARK4 ATG4C VPS13C ABHD2 PRKCB ASCC3 EIF4ENIF1 TIAM1 M6PR DCP1A PDE7B ACTR8 GTF2IRD2 CWF19L2 SP100 TEX9 ADK NCBP3 C2CD5 PAPOLA SBDS MED1 CRLS1 SNX13 HERC1 STAMBPL1 CASP8AP2 POLR3A NOLC1 ZDHHC20 FOCAD USP25 HUWE1 SP140 EHBP1 PALB2 CAPRIN1 FYB1 YY1 TBC1D1 SRFBP1 LETMD1 FRMD6 PTCD3 SECISBP2L SLC39A8 MIA2 CUL2 CTDP1 MAML2 PDHX BRAF ERGIC2 AGTPBP1 CWC27 USP4 ZFR ZNF431 KMT2E STX6 RPA1 PRRC2C ATP11C PEX13 KDM4C NAV2 IGF1R RRM2B DCTD SPAG9 MOCOS DENND4C GPR107 ATP13A3 NEK6 ZNF85 FSD1L BBS9 SETD2 NEDD4L SMC3 HMCN1 TMED2 ATP6V1D ZNF766 COA1 CHD2 ERI3 ZNF430 SOS1 ARHGAP26 SMN1 ZBTB40 SHPRH ACVR2A PDS5A ARB2A GLE1 LIN54 KIDINS220 ELF2 MALT1 CEP70 POMT1 AFF2 EIF2B3 LRMDA GCLM ZNG1A ZNF215 NMT1 USPL1 ABI3BP LIMK1 ETV5 ITM2B PTPN9 EMSY TM7SF3 SPG11 RUFY2 PCCA UACA SCYL2 SYF2 GPR143 USP45 HAT1 LDLR CHIC1 PTPRA SAFB SYNE2 ABCA10 APOOL STYX DTL TNFRSF21 TCF12 RO60 PRKD3 FAM120B GTF2I POLI ARF4 POGZ TTC19 DZIP1 FBXO30 SNRNP48 ZCCHC17 NEK11 ZNF148 TLK1 FGFR1 GSPT1 ZNF680 ORC2 KLHL8 MYO1F LRRK2 COG5 PIBF1 GRAMD4 NCOA3 FAM114A1 DUS2 ANKRA2 SENP1 RANBP17 HIKESHI PIAS1 CTBP1 NUCB1 BIN2 PHACTR4 RGPD3 ALS2 AP3S1 RNF115 NCF1 CLIP2 RNF144A LMTK2 DST ATF7IP2 GIN1 PLEKHH2 YTHDF3 RPGR DHX29 MAP3K1 SMC1A PPP4R3A COG1 KIF3B LARP4B CAMLG SLC37A3 CD44 HECTD2 OSBPL9 SEC23B LARP1B PIP4K2A EPHX2 COX5A OTUD7B ZNF609 EVI5 MYCBP2 NDFIP1 TXNDC16 USP28 ATXN7L1 SDCCAG8 LEMD3 ALG8 DCAF12 XRRA1 GPR137B SOBP FBXO25 FNBP4 MID2 BICRAL GLIS3 HFM1 CCDC14 PLEKHA2 RNF213 GMDS RBL1 CCDC88A NF2 GCC2 DMTF1 UBE2R2 ECPAS PRMT5 WDFY3 PNN DMXL2 SPC24 SGTB ABL2 PSME3IP1 CNTRL ANKS1B SH3KBP1 EP300 HAUS1 CCT4 EXOSC10 UTP18 PARP4 UBXN2A SFMBT2 ASH1L ZNF254 HOOK3 DDX1 CNOT1 ARID1B ERGIC1 METTL9 FGD4 SMG1 PARP12 AGK LMAN2L PARG MELK TFB2M ATXN1 MYO1D MAP3K2 HDAC5 TMEM67 ARCN1 FMN1 FNDC3B ARID3B PMS1 GPATCH8 CSPP1 NPLOC4 STRN3 AOPEP UBAP2L CREBRF CCNY LZIC ALG6 BAZ1B ZMYND8 KLHDC10 ATG7 KAT6B FLI1 CTTN CSGALNACT2 MCM4 ZNF451 CCAR1 LRCH1 APAF1 ARSL RHEB ASXL2 AP4M1 ZNF169 ENOPH1 NCOA6 WDFY1 RIPK1 ABR CNTLN TMEM50A XRN1 ESYT2 UCHL5 IFNGR2 PTMS CEMIP2 NNT SYNCRIP AUH TDRD3 TBC1D31 ME2 OLA1 CEPT1 ZFYVE26 HAGH TBC1D14 STT3B PCGF6 PEX3 HSP90B1 POLR3G PLD1 HADHB CNOT2 EPB41L2 RIC1 LRP6 RBM41 IGF2R APLF CEP250 EPHB4 NOM1 RUNX2 IFNAR1 CNST JHY CDK13 LCLAT1 CDK8 WAPL PTDSS1 OSBPL1A YTHDC2 NUP214 TRPM1 SPATS2 ADAM9 DNAJC5 SLC11A2 SNX2 STAT4 WDFY4 CAST CLPX USP3 GPATCH2 NLGN4Y ABCD3 SCNM1 C3 ANKIB1 PHC3 UIMC1 ERICH1 SH3GLB1 WDR37 SLC38A1 PDE4B LONP2 POLK POLD3 CNOT11 KIZ OXR1 MID1 TARS2 TMEM245 ZNF880 THOC2 OAT KDM7A IPO9 FBXO11 SEC61A1 IL12RB2 ZCCHC2 IPO11 AGPS MON2 CARF LYAR FER MTR LRBA PASK ZNF133 SWT1 MAD1L1 PRKAG2 DOCK5 TEX10 TRAF5 UBR1 CEP135 UGGT1 DYM ENGASE FAM193B ACAD10 RGS12 C6orf136 CCDC125 TMEM131 EPB41L5 RANBP9 ERBB3 NOP58 RAD17 ITGAX ATP11B CHM UBE3C TM9SF3 TMEM128 TBPL1 ZEB1 WAC UCK2 BTAF1 RALGAPA2 DENND3 MORC3 MED13L SLMAP EPS15 CHD1L SAFB2 NCAPG2 RABGAP1L KDM5B STX12 DNAJB12 ZEB2 ZKSCAN1 TBC1D22A TRA2B WNK1 BAZ1A RNF145 KPNA3 PBX3 MGST2 SLC9A9 MVP ARL8B ILRUN PBRM1 PRPF40A NPAS2 TMEM71 USP14 SLC35F5 RHOT1 IARS1 COG6 HTT TJP1 CCNYL1 CCSER1 QTGAL CCT3 WASHC2A ELMOD3 TYW1B NT5C3A PDS5B PITPNB MED13 SRPK1 SH3RF1 SMARCC1 NSMCE2 TMPO ATP9A XPNPEP3 ARHGAP35 BIRC2 EXOC6B ATRNL1 PTK2 CEP112 EIF2A LNPK ZNF484 CSDE1 CRIM1 MDM2 UBQLN1 SNTB2 ROR1 KDM5A HACD1 ITCH WDR33 ZWILCH COL1A1 AKAP10 SNX5 ZNF292 DDX55 APBB2 UNG LBR RBM23 MIER1 NDC1 GRB10 SPRED1 SNX29 MAGED1 MAP2K4 POLH GOLM1 NFKB1 TRAM1 RBBP8 ATM MET XPO1 TNFRSF11A NARS1 XPO5 NBN ZDBF2 DLST CNOT6L ATP5F1C ZFPM2 NDE1 MRPS35 AGFG1 TBC1D19 ADARB1 ZMYM4 PARP8 PSME3 ADAMTS6 DNAJC16 CEP95 SOS2 ZNF483 CAMSAP2 ETS1 MED30 ARL1 ZFX ANKRD11 STAT3 TASOR PACSIN2 DCP2 PTBP2 URI1 VWA8 MRPL47 SLC25A26 LYPLAL1 CEP89 ACOX1 ARFGEF1 CDYL2 FBXL13 CTNNB1 VRK2 CTDSPL2 PPM1D PICALM AMFR CSNK1G3 SAAL1 SOX5 TNPO3 ADCY9 GFM2 PRKRIP1 KMT2C DGKE TMEM209 RSBN1L PCM1 RAB18 CAMSAP1 EGLN1 HDAC4 SMC4 CEP162 KHDRBS1 POLD1 TNRC6C USP34 ZDHHC21 NBEAL1 CNN2 SLC17A5 PPP2R5C MTSS1 TET2 PABPC1 DENND1A DOCK11 DNAJC6 NDRG3 YEATS2 MYH9 PIK3C2A ILKAP PLPBP GPBP1L1 GCFC2 KLHDC1 USP32 ERCC6 CDC23 IDE DPY19L1 RBMS3 TBC1D12 SCAP ERCC6L2 FIRRM COG7 CYLD PRKAR1A TRIM35 HIPK2 CCT2 EPRS1 SLC35D2 IPO7 AHSA1 AURKA TCF4 DGKD GRHPR SYT14 MLLT10 WWC2 FRA10AC1 TOP6BL CPT1A SPARC HIF1A SH3PXD2A TC2N RNF24 ZMYM5 CLK1 TET3 TNPO1 CASP2 CREB1 PPFIBP1 BMP1 POLR3C RAB2A SF3B3 MYBL1 PRIMPOL PRMT3 RFT1 CNPY3 SND1 DRC8 GTPBP10 CNOT8 ESCO1 STXBP4 MRRF TMEM87A DYNC2I1 RNF170 DIAPH3 RSRC2 OTUD4 PSMD1 TASP1 ATAD1 ATP1B3 UPF2 HERPUD2 SOAT1 FAM120A UBE3D RYK PLXDC2 SNX25 LRPPRC LHPP ATRX TXLNG SHKBP1 TSG101 RDX CWF19L1 CLIP4 MOXD1 SUCLG2 NBPF1 TSLIG1 ADAM22 PUM1 WDPCP PDIA5 PIP5K1A KITLG TRAPPC8 PGAP1 KIAA0319L ENO3 RPRD1B SYPL1 ADAMTS17 TPCN1 MPZL1 ANKRD36B OSBPL10 PRKG2 GDI2 RELL1 PTBP3 CCDC47 DCAF6 ZBTB11 SLC30A9 COL3A1 SENP6 PPP3CB ZC3H13 TMEM138 FUNDC1 EFR3A METTL8 PMM2 SUPV3L1 WDR26 ANKRD44 GABPB2 SIPA1L3 TUT7 TFDP2 ZNF675 ANO6 TMTC1 QRICH1 TEP1 ERAP2 CD99L2 ARHGAP18 PIP4K2B TAOK3 SGCE CHD1 CYP20A1 ABI1 CHSY1 TACC1 KIFAP3 SHOC2 DHTKD1 MCTP1 MTX2 PPP2R3C SUPT20H TSN COL1A2 KARS1 ARHGAP10 SBNO1 GBF1 LUC7L3 IFT88 FMNL3 CSE1L CBX7 FNIP2 DNAJC1 UGGT2 INPP4B TRIO ATP2B1 TYW1 SLAIN2 RNF19B PRKD1 KREMEN1 RSRC1 MERTK KCNMA1 ME1 CARMIL1 CFLAR FANCM BRIX1 PPP1R21 RBFOX2 ITFG2 TMX4 CDK5RAP2 ATG3 MFN2 DYNC1LI2 NSUN2 SLC15A4 GOLGB1 ZYG11B SLK STK38 NUP42 SAMHD1 SBF2 CCSER2 ARHGEF7 WRN GANAB RGPD2 PSMB1 CAMTA1 OBI1 PCMT1 DNMT3A ZFY PLEKHM2 SYMPK OPTN RAD18 SRBD1 CMPK1 CERT1 CLOCK TMF1 ATP6V1H EML4 RNF169 FUT8 TNIK DDX17 DNA2 RBX1 PDZRN3 GNB1 WDR44 LRIG1 MTDH TUBGCP3 FANCL MYO19 SPPL3 LYN XPO7 MNAT1 ARID2 PDAP1 SNX14 REPS2 BRIP1 GAB1 COPG1 AREL1 PPP3CC RPS6KA3 PSAP FMR1 MKLN1 ALAS1 ZBTB24 SRPK2 BRD10 KHDC4 DLAT DOCK6 BMP2K XRN2 ARHGAP12 SCAF8 TRIM69 USP7 NDUFB2 PRKAA1 GGCX SPAST VPS50 CD53 MORF4L1 BRCA2 SYNRG NUP160 RNF38 IQGAP1 RYR1 HNRNPA2B1 TADA2A MMS19 LARGE1 CCDC40 FKBP8 ITGA8 SRP54 FIG4 CHMP5 PLEKHG1 MTM1 HPS4 DNAAF9 SCAMP1 EMC2 RANBP2 SLC2A13 NUMB RELCH SS18 UNC13B TTC7A PDLIM5 MCTP2 ACAP2 CDC14A ABCF1 SERPINE2 RAB6A MTOR PDIA3 UBR5 NAV3 PEX6 TRMT11 FAM76A VCAN SEC24A TLL1 GAS7 RNF168 RTTN ZNF208 UHRF2 CATSPERT AP5M1 NAB1 NAA16 GAB3 PPP4R1 FBXL2 MSRB3 POLB SLC10A7 SIL1 KIF20B PIAS2 PCNX2 TMEM106B RSL1D1 MYO9B RCAN3 GMIP CD109 POC1B TANK AMD1 RHOF DCUN1D4 FAM117B RAB3GAP2 HSPA4 GIGYF2 PHF8 PALS1 DNAJC3 USP54 NIPSNAP2 RAPGEF5 FASTKD1 POLE2 SPART DYNC1H1 EIF3D RBPMS DNAH14 NAA35 INO80 XPO6 RNGTT PIP5K1C DOCK4 TRIT1 GLT8D1 MRTFA DHX36 PARN PRPSAP1 PLTP TNXB TCTN1 GK5 AVL9 CCDC126 NBPF8 WIPI1 PAK2 CDYL TP53BP2 GNPTAB PTPRJ ATF7IP MAN1A2 PMPCB RASA2 FAIM PRPF3 EPSTI1 ZCCHC8 YAF2 SMAD2 NUP98 ITPR2 PARP9 CMTM3 LACTB2 AFG3L2 SIAE AFG2A STX17 RICTOR SEC31A SDHB TFRC COG2 KPNA1 FAT1 PHYH FOXJ3 ZRANB1 RAP1B DENND6A KCNK2 DEK NCBP1 ZNF823 UBR3 VPS41 ZNF608 QTMAN
Column: 41467_2023_38232_MOESM6_ESM.xlsx-Figure_2ab-GeneSymbol; 41467_2023_38232_MOESM6_ESM.xlsx-Figure_S1-g-GeneSymbol; 41467_2023_38232_MOESM6_ESM.xlsx-figureS2-a-GeneSymbol

Genes (2032): ZNF552 PLK2 EIF4H CELSR3 TMEM63C MTX3 ATMIN ASGR1 UGT2A1 PLEKHB2 NPM1 NDST4 STYX DAND5 LIN52 USP45 FUNDC2 MAT1A ZNF286A FBXO2 METTL8 RPS4X PYROXD1 LSM12 PXMP4 SLC4A2 PALM2AKAP2 CUL2 SLC7A5 SMC3 DAB2IP SIGLEC14 PLA2G12A ORMDL3 CCND1 ZNF177 RPS16 DHODH TNFSF15 PURA TRMT61A CDK2 TRIM8 MED17 SNRPB POLR1G OSCAR SETD1B ATAD2 CAMK2G RPL36 UBE2D2 PEDS1-UBE2V1 DCDC2 ZNF772 BTF3L4 PHF14 FOXJ2 SLC35F2 MRPL12 MIX23 RRP7A C2orf72 ANKRD50 NKX3-2 WEE2 EVI5 MANSC1 UQCRB GGCX TMEM65 N4BP1 HMGB2 APH1A GNG12 FAM107A ZNF185 PTCHD1 SANBR CTNNA3 NCK2 SCML2 ADCY6 C1QTNF6 TPCN2 SLC2A11 PNMA5 BAZ2A ESCO2 PLEKHG2 DPY19L1 NT5C2 CEP68 ZFHX3 RHEBL1 SLC39A9 LYRM7 ZNF507 AP1S3 ACTA1 ALKBH4 SETD7 FAABTP WWTR1 MED13L CDT1 IRF2BPL ZNF701 ZNF12 RFTN2 RPS23 ZDHHC20 MRO CENPQ TXNDC16 SLC39A6 FNIP1 SNAP47 C15orf40 SYNJ2BP TMC5 TMEM59 SCAMP1 CAMLG S100A2 UBE2E3 REXO1 RAP2B SLC15A1 TRMT9B SLCO3A1 FAM117B NKD1 ZNF689 PITX3 KCNN3 ZNF439 SNAP29 BCL7B BCAT1 MTFR1 NAV2 DLC1 TNFAIP3 UQCRFS1 CFAP418 E2F1 EXOSC6 USP9X PLEKHG3 PARD6B MCM10 RBM23 SLIT1 ODR4 RNF41 PDE4D LRRC1 MLF2 PRR5L ELAPOR1 SSH3 PDZRN4 TUSC1 ABHD10 NR2F6 TAF2 VAMP4 TBXA2R GPAM MPZL1 KCTD20 ZNF713 CDK6 LAMA4 LAMTOR1 NLK ENTPD7 UQCRQ SORCS2 NUMB SEC61A1 GPR107 COX8A SYNM RAN YTHDF1 TMEM167A HOXA9 SIM2 PTPN4 FBXO45 CDKN1B AIRIM PABPC1L2B POPDC1 EHD2 SLC35F1 SLC5A6 MATN3 NCAM1 STMN1 ZNF366 WIZ PER2 ETS2 KCNK5 KCTD21 LRRC58 GATA6 KLHL36 ZNF639 KBTBD6 CACNA2D2 ZNF490 CBS TAF6 VASH2 KLHDC3 PGAM1 NT5DC3 WNT7B RPL27A MTRF1L BBS10 TEX261 RABAC1 FADS1 BCL2L2-PABPN1 LAMC3 PPP2R5E ZNF549 NEBL HIC2 NTN1 MRPS16 TSHZ2 KRT8 ZNF608 DENR CABP4 BCL2L11 SCAMP2 YIPF4 TMEM138 FNBP1L ACVR2B CASP3 SLC35H1 UBXN2B STEAP2 TMEM33 SGPL1 HOXC4 NUDT12 MDFI ZNF426 H2AC7 ZNF623 SNCG ZMAT4 DSG2 GPR37L1 REV3L ARHGDIA NRL STK35 GDF11 C5orf24 SAMD5 UMPS RND2 KIAA1210 LGSN AP3M1 EIF4EBP2 MAPK1IP1L DUSP7 EFNA2 ZNF43 RPS5 LCOR TMBIM6 BSPRY YIPF6 PGM2 HNRNPUL1 CGNL1 HCCS MYOCD TTL TSPYL1 CSTF2T DONSON COX6A1 AQP6 ST8SIA3 PSD3 B4GALT2 TCN2 VIM C8orf82 CD164 BSDC1 ZBTB3 PPIL4 RARA TATDN3 DNAJB4 FOXRED2 COTL1 HAPSTR1 CALM1 GAPVD1 PIWIL2 PRKAG1 STOML3 TMEM25 CENPH ITCH PIGS TTC28 RAB33B MMAB RALGAPB BRIX1 USP22 TOMM40 RBM38 TLCD2 TBC1D13 IRX2 PRR12 EIF2S2 TRAPPC2L KCTD15 ZBTB34 HAUS5 ZBTB46 XPNPEP3 BTBD3 PLEKHG4B PCBP2 GSTCD EBF4 PTBP2 ZCCHC3 ZNF844 TRIM65 DNTTIP2 OXGR1 AMBRA1 CABLES1 NOVA2 ATP6V1G1 CAPN13 ESRP1 DNALI1 SOX4 MMS22L RPL5 RRAGD TCF24 ATXN1L DEPDC1B FJX1 TECPR2 PPARA SYT11 HIPK3 ZNF681 ADO ZMPSTE24 PSMA2 PSMF1 CPSF6 YWHAZ ZNF708 ARRDC3 ZNF554 TM6SF1 PPP1R9A PCBD2 NDST3 SAR1A PRDX3 TBPL1 C17orf75 RHOF SSBP2 RD3 HOXA13 BOLA3 SOX11 RPL32 ZNF654 AEN UBL3 SLC38A2 ASCL2 PLEKHA2 PLEKHA8 PEX11A SLC39A1 WDR35 SCARA3 RNF185 MYCBP SIK1 SUSD5 PPIF SLC25A34 SEH1L KLHL14 ZNF766 ZNF737 CRNKL1 CCNF LUZP2 RIMS4 CELF5 GFRA1 LYRM4 POLR2E PPP2R5A VEZF1 DR1 UBOX5 ZDHHC23 RASSF8 SSBP4 PA2G4 ZC3H12B AP3S2 PDE7B HMGN2 LRPPRC LANCL3 DUSP1 C1orf226 DNA2 SERTAD3 NCKAP1 RNF11 NXN ABL1 OTUD4 ZNF614 GTPBP10 AHR SUB1 NSUN7 H3C2 PPM1L ASB11 SATB1 RYK ZNF606 ZFYVE21 BRIP1 PGAM5 USP1 GRB10 NPM3 IFNAR2 OSTM1 PPP3CB MLLT6 PIGR FOXN3 CS QNG1 ZNF250 FBXL20 RAP1B SLC27A1 NDRG4 KLLN RPL10 XKR9 MAP4K5 ZNF678 CPA4 SSPN FOXK2 CHERP ATP7A AKAP11 SBK1 CBX1 GPR85 ARGFX ZNF236 HIPK1 NRIP2 CLDN4 ELK4 H2BC12 CLDN16 PEG10 CDC27 BTG2 DUSP14 EMX2 RAB3D EEIG1 UQCR11 SMARCD1 STK17B CITED2 ST8SIA5 NR2E1 NUP54 USP12 DTWD2 SSU72 SAMD4A TCF20 AP2B1 LHPP DCAF12 PIGM RPL41 SPIN4 PTPRT SRFBP1 IRAK4 WEE1 NRBF2 PCYOX1 PSMD3 ACTR10 PTDSS2 ZNF345 TBL1XR1 HDAC5 ELK1 TFAP2A DDX18 ZDHHC3 POLR2D NPTN DDX3X FAM168B H4C8 MEF2D EDARADD TAF8 ZNF440 SLC6A8 CDS2 TRPC3 TRMT112 EIF1 CPAP FAM181B TIMM8A AP2M1 SLC11A2 ZNF319 ORC4 UBE2D3 SPATA2 TOP2A TNRC6A MAPK14 SEC23B RMND5A GAL3ST3 LILRB1 TRIM37 DUSP19 H2AC18 CD59 KIF6 ABHD2 ZNF644 NXT2 ZNF770 SNX19 S1PR3 RAB1A H3C15 SPN CYCS EMP2 GPR173 SCARB2 ZNF582 KCTD10 ZNF528 STAC CBX5 SH3KBP1 NWD1 NAA15 DSEL CBX6 EMID1 GRAMD4 PGAP1 ZBTB6 ZNF362 ZIC5 KREMEN1 FOXP2 CLDN1 DLG5 DBT TMEM216 NHLRC2 SRSF2 PLEKHM1 ADAMTS18 PSD EIF4A1 NRN1 ZNF445 GNG4 PKIA S100A16 ZNF589 OTUD1 LUZP1 CCNE1 PNMA2 TUBG1 XKR4 LIAS TUB CLASP1 RNF222 GATM ZNF527 BAG4 NHERF1 HS2ST1 PHACTR4 AS3MT ABI2 UBE2Q1 CDC50B SHISA9 B3GALNT1 MTHFD1 TP53INP1 LRRC55 COIL ZBED1 RPS26 EPB41L1 NAPG PIGW RPL37A ORC1 CISD2 ALKBH5 CKS2 GJD3 PLA2G4D XTBD1 EMCN SFXN3 ELOVL7 LRP2BP GPR137B TRPM7 KLHL21 ZNF652 DPYSL5 ITGB3 BCAS4 ZNF799 UBE2K ADAM22 RO60 TCF7L2 SEC14L5 SFXN2 HMGB1 F2RL3 TMEM101 APOBEC3F SLC24A2 LRIG3 PLAC8 BZW1 SKP2 HOXB5 ZNF430 ZNF860 ELMOD2 RACGAP1 S1PR2 CLIP1 PPP6C MTHFD2 ZDHHC24 DFFA ITGA1 ZKSCAN3 FBXO47 DPY19L3 TMEM67 WASF3 FOXP4 GLB1L3 MCF2L2 LAPTM4B PRP4K SGCB KLF12 PPP2R2A ZNF281 SNX22 H2BC1 CYP20A1 FAM169A ZNF500 USP51 ZNF264 ACER2 RRN3 ARHGAP12 ELFN2 ZYG11A ST6GALNAC3 SYT13 HEYL PCDH11X SOX12 TMED10 METTL21A KPNA3 SPATS2 CRB2 TMEM81 DEGS1 ID3 PURB SF1 MYO6 KLHL15 MISO1 FAM131B PM20D2 SRCIN1 CDCA8 THBS2 GOLGA8A ZNF200 ZNF516 RPH3AL TMEM184A ATP6V0D2 C15orf61 C1orf210 DCX RPP14 RORA ZNF268 PTPRF RHOBTB3 MLLT1 CDC37 KPNA4 MRPL44 TMEM220 WAC SLC48A1 LMX1A MAP2K7 ZNF609 GABRB3 DAD1 ZNF208 UTP20 ZNF415 SCD5 NMNAT1 LRP3 ZDHHC8 NGDN DPF3 NACC1 EFNA5 RAB7A TGFBR3 CTTNBP2NL FOXI2 MYO10 RBBP4 MIB1 GTF2F2 KHSRP EIF5A ETV5 SMAD9 PSMA1 CCNE2 NUDT21 IGF1R TIPARP MAST3 ZNF714 SPIC EPHB4 MAPK1 RPL18A ZBTB8B FGF23 CHRFAM7A GPR137C WDFY1 MED12L SLC2A8 ELOVL6 PHF12 ZNF491 DCXR SYNRG WDR17 CAMK2N1 WFDC8 ANAPC16 SLC2A4RG MSH2 PDCD4 MYLK3 TFDP1 CHD5 RNF44 SNRPD3 ZXDA BRD4 LILRA2 PLA2G5 LMNB1 HAUS3 CD300LG KCTD12 DDX47 GNAQ ICMT EXT1 HNRNPC KIAA0408 SH3BGRL CDK12 XRCC2 IL17RA C3orf70 H2AC13 GLUD1 POM121C ZNF480 SYNGR1 EPHA7 ATXN3L LRRC47 TEX55 SESN1 TRIM45 HSP90AB1 PRKCI EEF1A1 SLC30A6 ZNF100 SIX1 HYCC1 HS3ST1 SLC29A4 SEMA3F RPS6KA4 UNC93A ZNF665 ALG9 MZT1 CTC1 ZNF850 TBX18 SNED1 UBE2V1 SHMT2 ITPRIPL2 WDR82 TMEM127 DUSP3 FYTTD1 SLC25A4 YTHDC1 ANGPT4 EIF2S3 COX7A2L RPS24 ARSK POLDIP2 C19orf47 STX3 ANTXR2 ADRA2B PCP4L1 HIF3A UBXN2A RPS3 ADAMTS9 GDE1 CENPA SEMA6D CDR2L PPM1F ATP6V1F GPT2 E2F2 TADA3 H2BC5 SECISBP2L RYBP AQP3 POU3F1 SGK1 NCALD USP13 MKX MYH14 PPP2R1A ARHGAP39 DCP2 SLITRK3 HCFC1 EIF4A3 SLC36A2 LRTM2 NEK7 AXL EIF1AX ZER1 NGFR DDX6 NRGN NEK9 PSMG1 PPP6R1 TRAF7 CLOCK ZNF443 FOXO1 ZNF562 FEM1C CDC73 ITIH5 LPCAT3 DPYSL2 RAB22A PTPRN2 SP4 DMXL1 PPIL6 POLR3K USP6NL CTXN1 IREB2 SPOPL BLCAP OR7D2 G6PC1 PHB2 ZNF711 CDK19 TRIAP1 SLC14A1 SYT4 PLEKHA1 RNF2 STOM ZNF485 CDK4 RNF141 AXIN2 TPPP ZNF71 CCDC125 CHEK1 ATG10 CDON MED21 ZNF674 NF2 HCFC2 SOCS7 ZNF675 CAPZB FRS2 MAFK ZNF212 CNBP ARMH3 KHNYN VIPR1 NDUFA7 CEBPD ARPC5 BMP7 ZNF124 SFXN5 NACA TM9SF3 NCOR2 YME1L1 PACS1 VAMP3 TMEM151B PARP16 GNPNAT1 PPP1R3D RALY FRY ULK1 FBXO28 TMEM54 GK5 H2BC17 CUL3 S100PBP GPBP1L1 PAK2 RECK SBDS ZNF584 AMOT KCNB1 CASS4 SF3B3 GEM CASZ1 ZNF680 AP2S1 CHORDC1 IGFBP5 CALM2 TMEM164 P2RY1 ADIPOR2 ACTB BBS5 MCTS1 UNC80 ZCCHC24 KRT80 LPCAT1 DCK AGMAT ZNF470 RANBP10 CDC34 ZC3HAV1L SMNDC1 CALM3 WDR5B URM1 STAG1 RALGPS2 EFHD2 DCAF16 PLCXD1 RBM12 LIN28B ELAVL4 CHTOP GXYLT1 SERF1B PAWR RSL24D1 ISOC2 AGTPBP1 EPHB1 WBP2 YPEL1 CDK14 TMEM9 PDE3A IGF1 YY1 HP1BP3 JAG1 SSTR1 MCM4 PRSS16 CRCP PPP2CB MSH3 CDC14B ZNF555 NFIA GABPB1 PPIP5K2 ARL5B CNOT4 ZNF107 ZNF207 PARS2 G3BP2 SESN3 GTF2H1 ZNF695 GSK3B ZNF503 ELF2 FRK ZNF732 ULK2 NACC2 ANGPTL2 FKBP1A E2F6 UNKL FOXO3 BCAN USP37 NTSR1 PITPNM3 TET1 DNAJC10 IGF2 MOCS3 IMPACT KIF23 CTDNEP1 UBQLN1 YWHAB PTK6 SOCS5 ALG10B MAP7 GNAI1 FAM53C DCUN1D3 MYO5A PLCL1 UFM1 FBXW2 NECAB3 DNAJC9 MYO1D OTUB1 MVK RAB11FIP1 GCC1 RPL22 YAP1 ILRUN USP38 EDIL3 TM6SF2 ZNF514 CD209 ARID3A ZNF331 VLDLR C2CD4A H2BC26 RAC3 MYO1B CBX2 SLC25A6 HDAC2 FAM8A1 RAB14 IL5 SERBP1 OPRL1 MYBL2 MAML1 MTAP SIAH3 PFN1 TMPRSS4 CNNM3 ZNF703 DCTPP1 WNK3 CARHSP1 ZNF566 MED13 TRIP13 GDPD1 BRPF3 KCNA5 AEBP2 LRP6 HOXA7 OCIAD1 ATG14 FBRS THRB KRAS EIF1AD ZNF121 GMFB DEK NFIB PDE6D DSC3 STEAP4 UBE2A CHMP1B TXNL4B KLF13 SFTPB SNX1 VPS37C ZNF664 DGKB CFL1 NSFL1C MYBL1 ATP6V1A MGAT5B PGPEP1 GLO1 ANGEL1 RNPS1 RFFL GEMIN8 APPL1 ARL10 LIMA1 MBNL3 GPRC5B MRPL17 TMEM123 PRDM12 HOXA10 RAB8B PLA2G7 RWDD1 HEMK2 COMMD2 PADI2 IL6ST SORD SH3GLB1 VAT1 OSBP RAB30 PDE4C ORAI2 H3-3B SIPA1 TCERG1 HSBP1 SOCS1 SLC26A9 BTNL3 WNK1 FBRSL1 PLCD3 ADAMTS5 E2F3 RANBP1 VGLL4 CMTM6 PDRG1 PCK1 JMY KL RPL23A CLDN12 SLC19A3 TMEM185B ZBTB39 SLC9A4 ZCCHC14 TIGD5 SIN3A MED28 MRPL52 MIDN NARF PPEF1 ID4 UNK PISD BMP3 DGAT2 IGSF8 TMEM68 SKA1 NFAT5 TNFSF9 RUNX1T1 NONO KLHL31 SURF4 LYRM2 RBPJL ZNF81 PTPDC1 FBXO25 ZNF24 RTN4 SENP1 CDC25A TFDP2 FZD2 COX6B1 PIM3 ZNF396 PFKFB2 AMOTL1 IBA57 BRWD1 H3C10 ZNRF3 TMEM41B FBXL16 DYNLL2 SNTN TNRC6C ACVR2A GIGYF1 ATRN DEPDC1 CEP20 SLC25A22 SERINC3 KIAA1191 POFUT1 ZNF585B PLXNA2 ZNF705A GPCPD1 CEBPB NLE1 OR9Q1 ZNF578 ZNF431 UBE2G1 ZNF726 OCLN TAT FSTL1 FCF1 H2AC19 DCD ZFP14 L1CAM ZNF544 TMCO1 GNAI3 MXRA7 BUB3 SYDE2 FBXL18 FGD1 DROSHA CERS2 WDTC1 PLEKHA6 TNPO1 SRF THYN1 POGZ EIF5AL1 MRPS10 SPAST NDST1 CHST2 ZSWIM1 STK40 APC2 HES6 KLHL26 ZNF669 SCD SIX3 CYP2W1 BCL2L1 CD9 HOXB3 ENAH RPL37 PHF20 TAOK1 BCL2L12 LINGO3 KLRC3 ZNF573 PPP1R15B KCTD2 ATG9A PTMA FSCN1 HRH4 ADRB1 ALDH1B1 BTBD7 GTF3C4 ARHGEF26 GYPA ETF1 UGDH IGBP1 XPO4 GOLM2 LIMD2 OLAH PSME3 TMOD3 RELA RPL13A CDCA7 SGMS2 PDXK NEGR1 MAVS GPX8 PDCL TIMM50 PSMD9 TRMT5 TIPRL SIRT3 FREM2 NIPAL1 LRFN1 RPS6KA6 ARID3B FXN RIMOC1 REST TMEM158 BMPR2 PAPLN SLC19A1 SDC4 CC2D1B ATP2B3 SPOP CPEB2 TLE3 CMTM4 ZBTB44 RRM2 SLC66A2 KCNK2 ZNF813 R3HDM2 PRKCA ZNF395 AKIRIN1 RHPN2 IYD OLFML2A VEGFA CD302 ZNF329 ZBTB7A RAD51B GTF2F1 TIGD2 GFPT1 AGPAT1 ACOT2 TNRC6B RAP2C MTMR6 SAMD10 KIAA0930 PDE5A PATZ1 DNAL1 LIMD1 YPEL2 ZNF677 LZTFL1 ZNF576 BARHL1 PTPN14 FAM168A CEP135 VEGFB PPIA PNO1 PKNOX1 FNDC5 SYT2 BTG1 CCL22 GRSF1 ZNF845 PPP1CC TMPO ERH MRTFB CPM RNF126 KIAA1328 SLC6A17 CHSY1 TBL1X PTBP1 RBMXL1 CELF2 ZNF90 ACVR1B F2RL2 IFNB1 MKNK2 H2AC8 CRIPT PANK3 NBPF3 APOBEC3C MEX3A GRIK3 PCGF3 H4C14 CCL16 LMTK2 PPP1R1A FKBP4 SRSF10 PGM2L1 WIPF2 EIF4G3 ATP5MC3 GRK6 ARHGAP31 ZNF280C CREBBP MTPAP SPEF1 AAK1 HOMEZ LYSMD3 WDR76 PRKAB1 RBMS2 SMARCA5 EPB41L4B DDIT4 ZNF496 NUMBL NR2F2 RNF157 TMEM98 TOMM5 ZKSCAN5 UBE2D1 SMS WDR33 MC2R NEO1 STC1 SYPL1 CYP2U1 IPMK PLAGL2 FLOT2 MYLIP DPM2 SIRAL2 MCMBP SNX2 ICA1L GPS1 ARL6IP1 TYRP1 MYBPC1 ZNF83 YOD1 TERF2 ZNF835 BCL10 SKA2 SH3GL1 TMEM170A PSMA7 RPS6KA1 CSNK1G1 DAZAP2 CTDSP2 RAB6B ACADSB APLF ZFP30 CTDSP1 CRY2 ZNF253 CGGBP1 SON TNS1 USP14 CTCF NEUROD2 SLC25A44 GOLT1B HMGN4 BTG3 SLC35E1 ZNF117 DLX2 TMEM184B BPTF ZNF587 C6orf120 KAT6B SLC2A4 NOTO TBCCD1 ZNF260 NDUFA12 SHE PALM PABPN1L SUMO2 KLHL8 ACBD7 KIAA0232 TET2 TERF1 ZNF519 DSCC1 UBTF TIMM10 C5orf15 NCLN AFF3 ZNF792 H3C1 PRIM2 FZD5 LRTOMT LEPROT IPPK ITM2A MAZ HSD17B12 SP2 TGFB2 STX6 ATOH8 ZNF273 NCOA3 NBL1 MDM4 ZNF716 STEEP1 SPC25 FAT3 INTS7 TTPAL COCH AGTRAP VPS37B ZNF468 MRPL19 NMUR1 MKI67 ARID2 DAO CADM2 YWHAG SLC24A4 VKORC1L1 FSTL4 CORO2A TOMM20 MPP2 NKAIN1 CRPPA SIX4 ATAD5 NPR1 TSC22D1 TK1 SOX6 UBE3A RDH11 CIAPIN1 RNF146 ZFP36L2 DUSP2 SIGLEC9 NFATC3 TSC22D2 FGFRL1 ZNF865 ZBTB8A SIAH2 MBOAT2 EEF2 MTCH1 SYT9 PCSK9 RAC1 PTPRM ZHX3 RHOB GAN MN1 DDT COX15 DNAAF10 SSH2 HMGN1 BNC2 ATRNL1 IGFBP4 TSN PTP4A1 RPS28 QSOX1 AASDHPPT USP46 PTPN9 LSM11 KDELR1 CILK1 CELF1 TWF1 VCF1 TNPO2 SUZ12 NOLC1 ABCC12 SCOC PABPC1L2A ARC CLMB KSR2 HNRNPK GRK5 YWHAE ETNK1 TGS1 STC2 ASB16 NRXN1 ATP6V0B FUT1 RASL10B YWHAQ AJAP1 GJC1 ZNF548 DPY19L4 ACER3 MGST3 AMOTL2 IGSF9B POTEM CYP51A1 G3BP1 ZNF37A MINK1 ZNF787 ZNF28 CMKLR1 ZNF33A TSC22D3 SUMF2 ZNF257 PCDH17 LMNB2 ESPL1 FOXA1 IER5 NCAN FHIP1A RPL18 SCAI POGK PANK1 PAQR7 RPRM EPN2 PHACTR2 ATP1A2 OPA3 BIRC5 ZNF805 BCL7A BLOC1S2 DENND5B CCBE1 ZNF682 SPCS3 TOR1B RRAS STX7 HAUS2 PERP ZNF546 SETD6 E2F7 CRKL SPNS1 IGSF11 SLC5A3 SIAH1 TIPE1 ZNF699 ISCA1 ELAVL1 TUBB MYADM NDRG3 MACIR ATG12 TCIM DNLZ GADD45A PNRC1 TFPI UBL4A FDX1 ITM2C LY6H TBC1D12 SLC8A1 XRCC6 H3C6 HMGA2 CYLD SSR3 VAPA TRAM2 TFRC DTWD1 RAP1GAP2 ZMYM1 ANP32E SLC1A2 NAV1 ELAVL2 ACTG1 UNC93B1 ORC5 ZNF829 ISL2 AK4 CYBRD1 BLOC1S3 ZNF568 BMI1 EIF4EBP3 CENPN MYH15 FANCC PIK3C2B REEP5 RC3H1 ZNF343 STAR CDC6 YKT6 CDKAL1 RABGEF1 ZDHHC22 CKS1B ZNF557 PSMB2 HOXB13 ING1 APAF1 ACTR2 NEDD1 RAB4A MRPL49 CSTF1 ZNF138 SNX27 MRPL34 CWF19L1 TMSB4X G6PC3 SKI CRK HNRNPA0 DDAH1 SSR2 PDGFA PLS1 PTPRD SMAD2 SYNPO2L ZFAND5 ZNF543 COX6C FZD7 CDV3 DYNC1LI1 TRIM71 CCDC120 SOX1 SMAD5 TMEM9B PEX2 RRAGC UBB HIVEP1 SMUG1 CCNK CTCFL EPHA4 CRLS1 TNFRSF10B LRRC20 BEND4 CAPRIN1 GIN1 SNRNP48 RHOA FADS6 TEDDM1 MBD3 TEAD3 KLHL11 LRATD2 MBTD1 MED29 NALF2 H3-5 SIRT1 TYRO3 WBP4 SUGT1 PSAT1 SERPINB3 ZFYVE26 PALLD PDE11A ATP6V0E1 SPRING1 RFX1 TUBA1B KIF2C RAB5B COX19 L2HGDH ZNF444 TNFRSF21 RTN3 PRKD3 HNRNPF NOL11 RELCH MARK2 CD226 SLC25A11 POU2F1 ASB6 SEC63 DVL3 ANKRD13B ITPKB SFN TM4SF20 DYRK2 ZBED3 CDC42BPA HECA GATAD1 CISD1 TFCP2L1 PPP3R1 DLG4 POLR1D CDCA4 PLLP DCTN6 TIPIN SUPT7L EHD1 VHL STAU1 TM4SF1 PHAF1 WASL PABPC1 TGIF2 SERTAD4 MEOX2 NDEL1 ZFP82 LSM14A HDGF BCL11B ZC3H12C VPS26C TIMM17A PPP1R12A H2AX HOXD3 SLC35E4 WTIP HNRNPU ADAMTS17 SDR42E1 FLVCR1 SRSF3 TXNRD2 HADHB PIK3R1 PIGP ZNF48 GATAD2B SFXN1 DSTN PARP11 SPPL3 C17orf58 SNX4 NCS1 PHAX NDUFC2 SNX11 RAB3B ZNF22 FOXK1 GDAP2 ATP6V1G3 KCNT2 GLCE PAQR3 VDAC2 SRD5A1 FAM53B TRUB1 C8orf33
Column: 41467_2023_38232_MOESM6_ESM.xlsx-Figure_2d-Target_Gene

Paper: PMC10156742 (part 1 of 2)
